Paper: PMC11682668
Source: Rummagene, which extracts columns of genes from supplementary tables. Genes are given as human symbols even where the study used another organism, and not in the table's order.

Column: dddt-18-6243.nxml-Table_3-Gene_name
Genes (5): BDNF CAT CRP HMOX1 INS
